Paper: PMC10767944
Source: Rummagene, which extracts columns of genes from supplementary tables. Genes are given as human symbols even where the study used another organism, and not in the table's order.

Column: gkad922.nxml--Hgene
Caption: interacting and 19 240 HLA-II interacting unique mRNA sequences from the fusion neoantigens. Table **3**  Number of samples that have fusion neoantigensABL1ALKVMP1ANK3MYH11ITPR1RUNX1T1FLI1TXLNGSCARB1SLMAPNKAIN1RETGPHNATF1DNM2BRAFMICU1LPACENPPMTDHNTRK3KDM2BNUP214BIRC6TALDO1RBBP8ANK1ERGADAM2PDHXDAZLVAT1LGSPT1KMT2APLB1TMPRSS2PITPNC1AP3S1NINJ2PTPRN2EYA2BDH1SULF2TTC27TANGO6PRIM1RARAETV4MLLT3NFIBRHODHM13LRP5C11orf80PACRGTFE3TCF7L2NDC80CCDC146PSMB3ZC3H7BBICC1ATE1ROS1FOXK2MAML3WNK1WT1TRIP11LIASMTHFD1LEPS15FAF1JAK2EIF4E2AFF3SLC39A11GRID2AP2B1ADAM32TTC7AC14orf182EPYCACMSDTGM5TRIM37NFYCNUP98GRIN1
Genes (25): PML, NTRK3, EML4, EWSR1, NUTM1, ETV6, BCR, SSX1, CCND1, SS18, SSX2, MYB, PRKAR1A, CD46, NDRG1, CD74, BAP1, CBFB, EGFR, AKAP9, ERG, TMPRSS2, PAX3, ACTG1, BRAF

Column: gkad922.nxml--Tgene
Genes (25): ABL1, ALK, ETV6, RET, EWSR1, TMPRSS2, ERG, ACADM, FOXO1, NFIB, CD55, MITF, FLI1, BRAF, RARA, ROS1, MYH11, WT1, ATF1, SSX2, AKAP9, FEV, PBRM1, BRD4, FGF4

Column: gkad922.nxml--Fusion_genes
Genes (87): PML, BPTF, CAMKK2, COMMD10, MSH2, TPX2, LAPTM4B, UBR1, RUNX1, CTPS1, PPFIA1, VTI1A, STRN, PLG, PRRC2B, SDC4, ACO2, DLG1, MYB, KMT2A, SEC31A, NCOR2, FLNB, KDM5A, REPS2, EFHD1, ERC1, UBTF, PPP1CB, PALS1, SND1, FUS, EWSR1, TC2N, CD44, WWOX, WNK2, AP2A2, ETV6, PPP6R3, TAF15, SMARCAD1, ASCC1, KAT6A, CCDC6, ESR1, RPS6KB1, PUM1, UBE2K, PRCC, RFTN1, BCAS3, KDM2A, AGBL4, TFG, ZC3H7A, NEMF, SNTB2, PTPN12, QKI, CBFB, TRIM27, PTPN11, RAB3GAP1, AFF1, ERG, CUX1, ARL8B, EML4, TBCD, ATXN2, FGFR2, SMARCA4, DDX10, BCR, BAZ2A, ZMYND8, EHMT1, KIF5B, LTBP1, ERBB2, LMBR1, IKBKB, CABLES1, TMPRSS2, SMCHD1, NSD3

Column: gkad922.nxml--samples_with_fusion_genes
Genes (89): NTRK3, PITPNC1, NDC80, FOXK2, ANK3, PACRG, ATE1, NFYC, GRID2, TTC27, EPYC, WT1, RUNX1T1, BICC1, EIF4E2, SLMAP, ERG, RBBP8, ADAM32, DAZL, TALDO1, TANGO6, AP2B1, PTPRN2, EYA2, ITPR1, MICU1, PDHX, ETV4, MAML3, GSPT1, NKAIN1, FLI1, TCF7L2, DNM2, AP3S1, ROS1, MLLT3, KDM2B, SCARB1, ADAM2, EPS15, ATF1, BRAF, SULF2, MTHFD1L, NFIB, TXLNG, ACMSD, LIAS, NINJ2, AFF3, LPA, BDH1, RHOD, SLC39A11, TMPRSS2, LRP5, TOP6BL, RARA, HM13, FAF1, ALK, KMT2A, PRIM1, BIRC6, ZC3H7B, CCDC146, VMP1, GRIN1, ABL1, NUP98, PLB1, RET, TFE3, TRIP11, MTDH, JAK2, TRIM37, TTC7A, ANK1, MYH11, NUP214, PSMB3, CENPP, WNK1, TGM5, VAT1L, GPHN
